Paper: PMC11390959
Source: Rummagene, which extracts columns of genes from supplementary tables. Genes are given as human symbols even where the study used another organism, and not in the table's order.

Column: 41598_2024_Article_70075.nxml-Table_2-Name
Genes (20): ABCA8, KREMEN1, RTKN2, COL19A1, MAN1C1, DNMBP, TMT1A, PTCHD4, SLITRK5, NOL4L, HSD11B2, NEGR1, DMD, MSR1, CDKN1C, RNF150, ADGRG1, BAIAP2L1, MAPK10, ARHGAP20

Column: 41598_2024_Article_70075.nxml-Table_3-Name
Genes (42): MYLK, PYGM, MAPRE3, DIRAS1, SPTB, ST8SIA5, MYL6B, XG, DDIT4L, TCAP, ACTA1, PRRT4, PRDX2, CSDC2, KCNJ12, DOCK3, SH2B2, CYP2J2, TFRC, XIRP1, PPME1, WDR62, JUP, NR4A1, TGFB3, PROB1, EEF1A2, TNNC1, TWF2, GPT2, TCEA3, CACNA1H, TSPAN9, ACTN2, COLGALT2, DNAJA4, AQP3, AGBL1, DLG2, MYH2, SLC2A5, RNF152

Column: 41598_2024_70075_MOESM1_ESM.docx-2-Off_Target
Genes (6): MYO18B, MIA3, NEXN, POMT2, STAT4, CD33

Column: 41598_2024_70075_MOESM3_ESM.xlsx-520_DMD_common_down_gene_list-HES4
Genes (470): FREM2, TMEM178B, DDX60, PGA5, MFHAS1, COL13A1, DNAJC12, LIMCH1, LIPE, MANEAL, CADM4, FARP1, IL20RA, IFITM3, PI15, VASH2, NTM, PRDX6, CHGB, DPYSL5, MX1, AMFR, XAF1, SGK1, CCDC149, AEBP1, MEX3A, TLE5, STK32B, SACK1G, SP110, GRM4, MX2, ING2, PAMR1, PGA4, SPTAN1, BBLN, MAP3K1, P2RX5, SOD3, GTPBP1, GJA3, NEO1, OAS1, C11orf96, ANK2, AMOT, PCDH1, CCDC85B, KIAA0930, FAHD2B, KIF1A, TRIM25, PPP2R2B, PCSK9, EIF2AK2, PANX1, TRIM21, SCN5A, PAX8, RAB15, TCN2, SBK2, PEG10, KLHDC7B, XRRA1, LGI1, BCAS1, RNF144B, NDP, XRCC4, SHANK1, DPY19L1, CFAP61, VGLL2, FBXO32, KHDRBS3, PALM, CCDC169, PAFAH2, LIMS2, NRN1, SHROOM3, SH2B3, LGI4, GRINA, PALS2, SIRPA, COL23A1, DGKI, RAB40B, HS3ST3B1, IFI6, CREB5, ULK1, IFI44L, TMEM182, LNX1, RASGRP3, NID2, PKP2, PARP9, OAS2, STMN2, ELMO1, SEMA6A, DMD, IFI35, PINK1, DUSP26, BEAN1, PRR5L, ARNT2, LY6E, CPZ, MAST4, PCDHGA3, SP100, FAM171A2, ADAM19, WDR44, PLEKHD1, PERP, BAIAP2, GJD2, SETDB2, ZNF503, HCN2, TOM1L1, IRX5, EXOG, UNC13A, TMT1B, ZDHHC2, FAH, TGFB2, VANGL2, GRIK4, POU5F1B, FOSL1, ABCB9, PDGFD, NPNT, UROS, EPSTI1, RASGRF1, MMP15, TERT, DUSP8, NKAIN1, HERC6, GPAT3, IFIT3, CGNL1, CRMP1, REEP1, SLC16A5, SAMD9L, TMEM255A, PSG1, C1orf105, PLEKHA1, SLC29A4, MAS1, FOXC2, PCDHB10, ERBB4, EFR3B, IFIT5, CXCR4, PLSCR1, MAP6, MYEF2, DSP, ADAMTSL4, CNIH3, PGAP1, AGAP2, CTNNA3, PLEKHA7, EHD1, AGRN, SYNGR2, HES2, MFAP5, CSRNP2, CHIC2, ATP7B, PCDH10, NOCT, MAP3K9, CTSH, FZD9, DOCK4, ID2, NMNAT2, MAP2K3, OSBP2, TSPAN7, FOLR1, TNFRSF12A, EPHB2, CHURC1, MACF1, XG, ANK3, PLAAT4, ROS1, DNAJB9, ME3, ICAM5, CSRP3, IFI44, JPT1, AGO4, TLCD4, ZNF853, NKAIN2, ZBTB7C, PHLDA1, FAM76A, DTX3L, MAMDC2, CALM1, STMN1, SLC6A17, VASH1, WIPF3, MAPK8IP1, MMP1, CTXN1, ZNF280A, ALDH5A1, PRUNE2, TRIM5, MARCHF1, ESRRG, SHROOM2, HOXB9, MAP3K7CL, CFAP410, HTR7, NGFR, IFIT2, SVIP, SUSD1, FOXL1, JUP, RNF157, USP18, EGR3, CACNG4, NXPH4, CIB2, PDLIM1, PRKCH, TAP1, HS3ST3A1, LAP3, RAG1, IFIH1, DYSF, FBXW7, PCSK1N, BID, MICALL1, BCR, DCX, XPO4, XPR1, DMC1, OCIAD2, REEP2, COL25A1, KIAA1549, PLEKHG7, SERPINB7, GUCY1A2, INPPL1, DNAJB11, ERO1B, C22orf23, LRRN1, TUFT1, UGT2B4, ADRA1B, HEATR1, UHRF1, POU3F2, LRRK2, LMO2, E2F5, LOC102723996, PTCHD1, TMEM62, SECISBP2L, MOSPD1, GLRX, KCNH3, PGA3, PARP14, ANO2, LGALSL, B4GALNT3, NRCAM, SLC7A5, GALNT10, RAB11FIP4, ENAM, PPME1, TRDN, SEMA6B, B2M, ADAMTSL2, STOML1, SEC11C, CACNB3, CD24, C2CD3, LGR6, LOC102724428, CDHR1, NAPB, ADAMTS14, SEMA3F, ST8SIA4, IGSF11, SPTB, ZNF474, TRIM36, CBARP, HELZ2, CCNO, HIP1R, BCHE, ARVCF, COL19A1, CDH2, ERC2, CNTNAP2, ADGRA1, HRK, BDNF, PLCH1, WNT9A, MYOM3, DYNC1I1, ZNF280B, MID1, MYH2, FGFRL1, PARP10, NGRN, TOMM34, RNF227, GCSAM, GNG2, HOXB13, IL34, FAM171B, ISG15, IRF7, STAT1, KALRN, PCDHB6, PARP12, PGM5, MARCKSL1, TMEM132A, CYYR1, KCNJ12, SLC22A5, NEMP2, SORCS2, SELENOW, TMEM64, PSMB8, OAS3, SIM2, CHST2, ANKRD33B, DEPTOR, TTC9, PNPLA3, LRP8, L3MBTL1, CYSLTR1, CD163L1, RNF125, NFIB, S1PR1, DAGLB, UBXN6, PCDHGB7, NMI, LRP4, ATP8A1, APLP1, SETD7, MYBPC1, TCAF2, GADD45A, CDH15, DCLK2, IFIT1, SLC17A5, AGAP3, EPHA4, PLPPR4, FBXO41, PODXL, ERAP2, AXIN2, PCDHB9, SINHCAF, DRAXIN, ERFE, CALCRL, KCNB1, FLT4, MYOZ2, C3orf52, H2BC6, POMGNT2, RELB, ENPP1, NANS, ABHD17C, NPAS1, GPR63, AKR1C1, NPDC1, PPDPF, H2BC5, P3H2, SYT6, PCDHB3, RNF217, PCDHB2, EPHA5, IGF2BP1, FRMPD1, ITGA6, NPTXR, GPRC5C, PRICKLE1, PCBP4, TMOD1, GPC1, SHF, NECTIN2, NKD1, CD36, MAP7, ANKRD44, LPCAT3, GALNT13, ATP9A, HLF, SIPA1L2, SAMHD1, NFKB2, DYNC1H1, CDC14A, COLGALT2, JAM2, ULBP1, KLHL29, SAMD9

Column: 41598_2024_70075_MOESM3_ESM.xlsx-407_DMD_common_up_gene_list-MTND1P23
Genes (310): MAPK15, GPNMB, COL14A1, CAPN3, COL24A1, ZNF276, TMEM18, CHD8, TUB, CXXC5, GLI3, TNNT2, TNFRSF25, PTPRE, SLC25A34, SELENBP1, TTC14, MBNL3, RCAN2, ABCC5, PLIN2, MGAT5, F2R, SLC7A8, LAS1L, EZH2, PHLPP1, CYB561A3, DIRAS1, ZDHHC15, RBM3, SLC27A1, FAM117A, NFATC4, CENPF, ACTN2, ZNF320, DCN, NDRG3, ABHD14B, TTYH2, ZNF471, TTLL3, CCND2, RNPC3, ARL10, CSDC2, ARHGAP22, PCOLCE, MYLK, MAMSTR, KCNT1, ATG4C, KATNAL2, LIN7A, GLI4, NRM, HOXA11, BEX4, ASS1, NEURL1B, MCC, ISLR, SDHAF3, H2BC15, SLIT2, ASAH1, SEMA5A, PBX1, EBF1, VMP1, GAS1, LGALS1, MAP3K13, SLC35E2B, PDLIM7, TMEM119, TGFBI, EPB41L2, MT-ND6, ACACB, IGFBP4, NFIX, SDC1, HYPK, C9orf85, TMEM25, PIGZ, PKNOX2, HSPA1A, RCCD1, ZNF34, TCEAL8, ZNF891, CLEC2D, NABP1, NPIPB12, TANC2, LUC7L3, MAP3K12, CRISPLD2, SPATA20, INVS, MT-ND2, FGL2, APBA1, COX6A2, KIAA1217, FN3K, PLPP3, PCDHGA10, FRK, EMILIN1, FAP, ZNF850, STK26, ECM2, ACOX2, TRMT10B, ABAT, NBPF26, FAXDC2, ZIC1, PRCP, MORN4, ZNF461, ANP32B, MT-CO2, MAP9, AARS2, ZNF789, ANKRD36, TPCN1, LPCAT2, ANKRD36C, CIT, KCNS3, PLXDC1, SRL, LDOC1, ZNF747, RADX, CADM2, MAN1C1, ZNF708, UTS2R, GBE1, TPX2, POLR3B, MT-CYB, CRACR2B, CCDC8, INTS6L, DNAJA4, PNMA8A, KCNQ5, NAA16, STIL, PACSIN1, PREX1, OSBPL10, CCNL2, BAALC, PMP22, MT-ATP8, ZNF354C, ADD3, RPS6KA6, SLITRK5, TIGAR, VEGFC, FAM131A, KAT2A, PYGM, NID1, CDKN2C, PTPN13, H3C11, RBM14, RSRP1, ACTA2, HSPB6, PPP1R3D, TFRC, ZNF287, IL1R1, VCAM1, ZNF814, CDCA4, SEC31B, PRR33, AZIN2, DNAI3, VAMP8, ZNF302, MMP2, DDIT4L, XYLT1, CDKN3, MT1X, ADGRL3, SELPLG, GSTM2, POFUT3, NMRK1, TENM3, PDK3, ATP8B2, MFAP4, CLMP, ANTXR1, PPP1R3E, SLC38A6, PXMP4, PRDX2, MYMX, PDGFC, JOSD2, STON1, MT-ND1, SIAE, ANGPTL2, ACOT11, GATD1, PLEKHG5, EPS8L2, SLCO3A1, SULF2, SIK1, LENG8, WWOX, POTEE, S100A4, GUCY1B1, MYF5, CKMT2, TMEM138, GEN1, MT-ND5, GNG11, FHOD1, ATAD5, PCDHB5, GAS2L1, ZNF717, EVI2A, EDNRB, EFEMP1, RECK, TMEFF2, PCDHGA6, MT-ATP6, RACGAP1, UBE3D, ATF5, AK5, MT-ND4L, HOXC4, H2BC12, PLEKHO2, PRR3, ZNF546, GPR173, LMNB1, ATAD2, FGF7, BSCL2, MT-CO3, MT-ND4, STARD9, TRIM52, POSTN, NICN1, FBLN7, PLCL1, FZD3, GAREM1, KIF26B, STON2, GPT, FLRT2, PCDH18, MT-ND3, LPAR4, CPNE1, RRAD, BICC1, AUTS2, GSTT2B, SEMA7A, SESN3, GASK1B, MT-CO1, SCML1, CTSF, CHFR, TIGD1, FUCA1, MMP14, PANK1, INSYN2A, BMF, AP5B1, BAHCC1, ZNF737, ENTPD5, MMP11, MKI67, DIPK1A, NR1H3

Column: 41598_2024_70075_MOESM3_ESM.xlsx-43_Dup_common_down_gene_list-SLC2A5
Genes (41): WDR62, TCAP, ACTN2, PPME1, TSPAN9, TWF2, SPTB, EEF1A2, CSDC2, AGBL1, GPT2, XG, TFRC, TGFB3, AQP3, JUP, TCEA3, MYLK, DLG2, DNAJA4, CACNA1H, MYL6B, PYGM, DIRAS1, DDIT4L, ACTA1, PRDX2, COLGALT2, PRRT4, ST8SIA5, RNF152, PROB1, CYP2J2, DOCK3, MAPRE3, KCNJ12, XIRP1, SH2B2, NR4A1, MYH2, TNNC1

Column: 41598_2024_70075_MOESM3_ESM.xlsx-21_Dup_common_up_gene_list-MAN1C1
Genes (19): RTKN2, TMT1A, KREMEN1, NOL4L, PTCHD4, NEGR1, HSD11B2, DNMBP, COL19A1, BAIAP2L1, ABCA8, DMD, CDKN1C, ADGRG1, RNF150, MAPK10, MSR1, SLITRK5, ARHGAP20
